Source: Rummagene, which extracts columns of genes from supplementary tables. Genes are given as human symbols even where the study used another organism, and not in the table's order.

Genes (9): RTN4R, CNDP1, VSIG4, NMS, S100A14, PCOLCE, AFM, REN, CTHRC1
Column: v1.xml-Table_2-Unnamed_1

Paper: PMC11849912
